Paper: PMC7447798
Source: Rummagene, which extracts columns of genes from supplementary tables. Genes are given as human symbols even where the study used another organism, and not in the table's order.

Column: 41398_2020_984_MOESM1_ESM.docx-1-Symbol
Caption: studies indicating that common genetic variation (i.e., methylation quantitative trait loci [mQTLs]) influence DNAm levels3**1**  Supplement
Genes (84): ABLIM1 AFF1 AFMID AGPAT2 AMPH ARHGEF7 ATG2B BAIAP2 BCL2 BPHL CDC25C CELF2 CLSTN2 CLYBL CSMD1 CSNK1G3 DCTN2 DLX1 DNAJC5 E4F1 ELMO1 EMC1 ENPP6 EPS8 ETV3L EVI5 EYA4 FABP7 FAM171A1 FBXL18 FMNL1 FRMD4B FSTL1 GALNT15 HERC2 IFFO2 IGF2BP1 IPCEF1 MAP2K4 MYO1B NCEH1 NELFA NF1 NKAIN1 NPHP3 NRG3 NTNG1 PACRG PCOLCE PNOC POLR1H POMGNT2 PRPF40B PXDNL RAB11FIP3 RAB32 RAB3GAP2 RAP1GAP2 RAP2B RARB RASA3 RBFOX1 RBM14-RBM4 SKOR1 SLC19A2 SLC9D1 SMAD3 SNCB SORCS2 SORCS3 SUCLG1 SZRD1 TBX4 TBXA2R TENM2 TMEM45A TOLLIP TTC39C TTN UBAC2 UBTD2 XRCC4 XRCC5 ZFHX3

Column: 41398_2020_Article_984.nxml--Symbol
Caption: 11,055 candidate regions (FDR < 17%). Seven of the VMRs mapped onto genes (Table **3**)  Variably methylated regions (VMRs) where MD affected twins exhibited greater variance compared to MD unaffected twins and blood–brain correlationsa for CpGs within a VMRCX3CR1bPTH1RCLDN11DLL1CFAP46RASGRP2CNTNAP1
Genes (6): CFAP46 CLDN11 CNTNAP1 DLL1 PTH1R RASGRP2
